Paper: PMC9886283 (part 107 of 238)
Gene lists read by software from the paper's tables and supplementary files (Rummagene). Names were converted to human gene symbols, whatever the organism studied; row order is not kept.

Column: Table1.XLSX-target_module_dn_symbol-Unnamed_63
Caption: Click here for additional data file
Genes (2380): A2M AAAS AATF ABCA2 ABCA3 ABCA8 ABCB9 ABCC2 ABCC8 ABCD1 ABCD4 ABCF3 ABHD14A ABHD4 ABI2 ABTB2 ACACA ACADSB ACD ACE ACKR4 ACLY ACOT13 ACOT7 ACOT9 ACSS3 ACTB ACTL6B ACTN1 ACTN4 ACTR1B ACTR6 ADA2 ADAM9 ADAMTS2 ADAMTSL4 ADAP1 ADAT1 ADCY3 ADCY8 ADD1 ADGRB2 ADGRE5 ADGRF5 ADGRG2 ADH5 ADI1 ADIPOQ ADK ADM ADM2 ADO ADSL AEBP1 AEN AFG3L2 AFTPH AGFG2 AGO1 AGPAT4 AGTPBP1 AHDC1 AJAP1 AK1 AK2 AKAP10 AKAP12 AKAP17A AKAP3 AKAP5 AKAP7 AKIRIN1 AKR1B1 AKR1B10 AKR7A2 ALAS1 ALCAM ALDH18A1 ALDH1B1 ALDH7A1 ALDH9A1 ALDOA ALDOC ALMS1 AMD1 AMOTL2 AMT ANAPC1 ANGPTL2 ANKZF1 ANO2 ANXA11 ANXA4 ANXA5 ANXA6 ANXA7 ANXA9 AOC2 AOX1 AP1S2 AP2M1 AP5Z1 APAF1 APBA2 APBB1IP APEX1 APH1B APOM APOO APP APRT AREG ARF5 ARF6 ARFGEF1 ARFIP2 ARG2 ARHGAP11A ARHGAP12 ARHGAP15 ARHGAP19 ARHGAP29 ARHGAP35 ARHGDIB ARHGEF2 ARHGEF4 ARHGEF6 ARHGEF7 ARID3B ARL6IP1 ARL6IP4 ARMCX1 ARMCX4 ARNT2 ARPC1A ARPC1B ARPC5 ARPC5L ARPP19 ARSA ARSB ASAP1 ASB13 ASB8 ASCC3 ASF1B ASH2L ASPH ASPM ASPSCR1 ASRGL1 ASS1 ATAD2 ATAD3A ATF1 ATF5 ATG13 ATMIN ATP13A1 ATP1B1 ATP1B3 ATP2A3 ATP5F1A ATP5F1B ATP5F1E ATP5MC1 ATP5MC2 ATP5MC3 ATP5MF ATP5PD ATP6V0E2 ATPAF2 ATRX AURKA AVPR1A AXL B3GAT3 B4GALT4 B4GALT5 B4GALT6 B4GAT1 BAAT BAD BAG2 BAG3 BAG6 BAIAP3 BANF1 BATF BATF3 BAZ2A BBS10 BBX BCAM BCAN BCAP31 BCCIP BCL7B BCLAF1 BDH2 BECN1 BEND5 BET1L BGN BHLHE40 BID BIRC3 BIRC5 BLMH BLNK BLTP2 BLVRA BLVRB BMPR2 BNIP3 BNIP3L BRCA1 BRCA2 BRCC3 BRD3 BRD3OS BRINP2 BRIP1 BRSK2 BSDC1 BSN BTBD1 BTBD2 BTBD3 BTBD8 BUB1 BUB1B BUD23 BUD31 C11orf24 C1D C1GALT1C1 C1QBP C1QTNF1 C1R C1orf174 C1orf54 C2CD3 C2orf72 C5AR1 C5orf22 C6 C9orf78 CA5B CA6 CABYR CACNA1D CACNA1H CADM4 CALU CAMK1D CAMK1G CAMSAP2 CANT1 CAP1 CAPN11 CAPN2 CAPNS1 CASC3 CASK CASP10 CASP4 CASP5 CASP7 CASQ1 CAST CAT CAV1 CBFA2T2 CBFA2T3 CBFB CBLC CBR1 CBX3 CCDC170 CCDC51 CCDC57 CCDC68 CCDC85B CCIN CCKBR CCL19 CCL2 CCL22 CCL4 CCNA2 CCNB1 CCNB1IP1 CCNB2 CCND1 CCND3 CCNF CCNJL CCP110 CCR4 CCR5 CCS CCT5 CCT6A CD14 CD151 CD28 CD300A CD302 CD3G CD40 CD46 CD47 CD63 CD72 CD84 CDADC1 CDC123 CDC14B CDC20 CDC25A CDC25B CDC42 CDC42SE1 CDC6 CDCA4 CDCA8 CDH13 CDH16 CDH5 CDH9 CDIP1 CDK1 CDK10 CDK18 CDK20 CDK2AP1 CDK3 CDK4 CDK5 CDK6 CDK7 CDKAL1 CDKL3 CDKN1C CDKN3 CDR2 CEBPB CEBPD CELF1 CELSR1 CELSR3 CENPA CENPF CENPM CENPN CENPQ CEP104 CEP164 CEP170 CEP192 CEP250 CEP57 CEP68 CERK CETN2 CETP CFAP69 CFB CFI CGREF1 CHAF1B CHCHD2 CHD1L CHEK2 CHERP CHI3L1 CHKB CHL1 CHMP1B CHMP2B CHMP4A CHMP6 CHPF CHPT1 CHST12 CHSY1 CIAO2B CIAPIN1 CIB1 CIRBP CIRSR CKAP4 CKS1B CLBA1 CLCA4 CLDND1 CLEC5A CLMN CLN6 CLN8 CLSTN1 CLSTN3 CLTC CLUH CLUL1 CMA1 CMAS CMC2 CMKLR1 CMPK1 CMTM6 CNBP CNDP2 CNKSR1 CNN3 CNNM1 CNNM4 CNOT7 CNOT9 CNR1 CNR2 CNTN2 COA1 COA4 COASY COG4 COIL COL18A1 COL4A5 COL8A2 COLGALT2 COMMD4 COMMD9 COPB1 COPB2 COPS4 COPS6 COPS7A COPZ1 COQ2 CORIN CORO1A COTL1 COX8A CPE CPEB3 CPNE3 CPSF6 CPTP CRABP2 CRCP CRIM1 CRIPT CRMP1 CRTAP CRYZ CSE1L CSGALNACT1 CSNK1D CSRP1 CSTPP1 CTAGE9 CTBP1 CTNNB1 CTNNBL1 CTNND1 CTNS CTPS1 CTR9 CTSD CTSF CTSL CTSS CUEDC2 CUL2 CUX2 CXCR6 CYB561 CYB5R4 CYBC1 CYP2D6 CYP4B1 CYP4F12 CYREN CYRIA CYRIB CZIB DAG1 DAZAP2 DBF4 DCAF8 DCHS1 DCK DCLK2 DCLRE1C DCP2 DCPH1 DCPS DCTD DCTN5 DCTPP1 DDB2 DDI2 DDOST DDX10 DDX39A DDX3Y DDX46 DDX47 DDX60 DECR1 DECR2 DEK DENND1B DENR DEPP1 DFFA DGCR8 DGKZ DHCR24 DHX15 DHX16 DHX29 DHX30 DIAPH2 DIMT1 DIO1 DIPK1A DIPK2B DLC1 DLD DLG4 DLG5 DMAC2L DNAAF1 DNAAF5 DNAI4 DNAI7 DNAJA2 DNAJA3 DNAJB2 DNAJB5 DNAJC22 DNAJC28 DNAJC3 DNAJC4 DNAJC8 DNAJC9 DNM1 DNMT3B DNTTIP2 DOCK9 DONSON DPH2 DPY19L1 DPYSL2 DRAP1 DRC11 DRC3 DRC9 DSC2 DSCC1 DSTYK DUSP1 DUSP11 DUSP12 DUSP14 DUSP26 DUSP3 DUSP8 DUT DXO DYNLL1 DYNLRB1 DYRK1A DZANK1 DZIP3 EBF2 EBP ECH1 ECHDC2 ECHS1 ECI2 ECM1 ECPAS EDA EDEM3 EDN3 EDNRB EED EEF1A1 EEF1A2 EEF1AKMT3 EEF1B2 EEF1E1 EEF2 EFNA5 EHBP1 EHD2 EIF2AK3 EIF2B5 EIF2S2 EIF3K EIF4A1 EIF4A3 EIF4B EIF4EBP1 EIF5 ELAC2 ELAVL1 ELF1 ELF2 ELF3 ELF4 ELL2 ELMO3 ELOVL5 EMC1 EMC3 EMC6 EMC7 EMC8 EMP3 EN1 ENOSF1 ENTPD4 ENTREP1 EP300 EPAS1 EPB41L2 EPB41L5 EPHA5 EPRS1 EPS8L1 ERBB3 ERBB4 ERCC3 ERG28 ERH ERI2 ERI3 ERO1A ERP29 ESM1 ESYT1 ETFB ETS1 EVL EWSR1 EXD2 EXOC2 EXOC3 EXOC7 EXOSC4 EXOSC9 EXT1 EXTL1 EYA3 F13A1 F8 FAAH FABP4 FAM107A FAM117A FAM20B FAM216A FAM222B FAM53C FANCC FANCG FARP1 FAS FASTKD4 FAU FBRS FBXL7 FBXO21 FBXO22 FBXO7 FBXO9 FCGRT FCMR FCRL2 FDPS FEN1 FEZF2 FFAR3 FGF12 FGF7 FGF9 FGGY FHL2 FHOD3 FILIP1L FIRRM FIS1 FKBP1A FKBP3 FKBP4 FKBP9 FKRP FKTN FLII FMOD FNBP1 FOSL1 FOXC1 FOXC2 FOXK2 FOXM1 FPGT FRAT2 FRG1 FRK FRMPD1 FRMPD4 FTH1 FTL FURIN FUT1 FUT3 FXYD5 FXYD7 FZD10 FZD5 FZD9 FZR1 G3BP1 G6PD GAB2 GABPB1 GABRA4 GABRB1 GABRD GABRG2 GAD2 GADD45GIP1 GAK GAL3ST4 GALE GALNT10 GALNT7 GAMT GART GBX2 GCAT GCC2 GCHFR GCK GCLM GDF15 GDPD2 GDPD3 GEMIN2 GEMIN6 GFAP GFER GFPT1 GFUS GGNBP2 GIMAP4 GINS2 GJA1 GJA5 GJC1 GLOD4 GLRX GLRX3 GLT8D1 GLYAT GNA13 GNA14 GNAI2 GNAS GNE GNG10 GNG7 GNL3 GNLY GNPDA1 GOLGA1 GOLGA3 GOLGA7 GOLT1B GON4L GORASP2 GOSR2 GPAA1 GPATCH1 GPNMB GPR137 GPR20 GPR65 GPX1 GRAP GRB7 GRHL2 GRIK4 GRK2 GRK4 GRN GRSF1 GSDMB GSE1 GSPT1 GSPT2 GSTA1 GSTM4 GSTZ1 GTF2A2 GTF2E2 GTF2F1 GTF2H5 GTF3C1 GTPBP2 GTPBP4 GTPBP8 GYS1 H2AC6 H2AX H2BC21 H2BC5 HABP4 HACD2 HACD3 HADHA HARS1 HARS2 HAUS4 HBP1 HCFC1 HCFC2 HDAC1 HDAC2 HDAC3 HDAC4 HDAC5 HDAC6 HDDC2 HDGF HDGFL3 HEATR1 HEATR6 HEBP1 HEMK2 HES1 HES2 HEXB HIC2 HIGD2A HIP1R HIPK1 HIRIP3 HIVEP1 HJURP HLA-A HMCES HMG20B HMGA1 HMGB1 HMGB2 HMGCS1 HMGN2 HMGN4 HMGN5 HMMR HNRNPA1 HNRNPA2B1 HNRNPAB HNRNPDL HNRNPF HNRNPH3 HNRNPR HNRNPU HOXA10 HOXA7 HOXB6 HOXC11 HOXC6 HPRT1 HPS1 HPS5 HPS6 HPSE2 HRAS HS1BP3 HSD17B11 HSDL2 HSP90AA1 HSPA8 HSPB1 HSPB3 HSPB7 HSPB8 HSPD1 HSPE1 HTATSF1 IARS2 ICAM5 ID4 IDH1 IDO1 IDUA IFIT2 IFITM2 IFNAR1 IFNGR1 IFRD2 IFT140 IFT27 IFT38 IFT52 IFT56 IGBP1 IGFBP4 IGFBP5 IGSF6 IL10 IL10RA IL11RA IL12RB2 IL17RB IL1RN IL23A ILK ILRUN IMPA2 IMPDH1 IMPDH2 ING2 INKA2 INO80B INPP5K INSR INTS11 INTS12 IP6K2 IPO5 IPPK IQCB1 IQCK IQGAP1 IQSEC2 IQSEC3 IRF2BP1 IRF4 IST1 ISYNA1 ITFG1 ITGA1 ITGA3 ITGA4 ITGA6 ITGAV ITGB1 ITGB1BP1 ITGB2 ITGB5 ITGBL1 ITM2B ITPA ITPKC ITSN2 JADE1 JAG1 JHY JMJD1C JMJD4 JMJD6 JPT1 JUND KANSL2 KARS1 KAT6A KAT6B KAT7 KAT8 KATNB1 KAZALD1 KCNB1 KCNC1 KCND2 KCNG1 KCNH6 KCNJ2 KCNJ3 KCNJ4 KCNJ6 KCNK10 KCNK7 KCNMB2 KCNN4 KCNV1 KCTD17 KDELR2 KDELR3 KDM2A KDR KERA KHDC4 KHDRBS1 KHDRBS2 KHDRBS3 KIAA0319 KIF11 KIF13B KIF14 KIF17 KIF18A KIF18B KIF20A KIF20B KIF2C KIF3B KIFAP3 KIFC1 KIRREL1 KITLG KLF3 KLF7 KLF8 KLHDC2 KLHDC3 KLHL18 KLHL23 KLHL24 KLHL29 KLHL3 KLK10 KLK13 KNL1 KPNA1 KPNA2 KREMEN2 KRT10 KRT18 KRT32 KRT9 KXD1 L3MBTL1 LAMA3 LAMC1 LAMP1 LANCL1 LANCL2 LAP3 LARP4B LARS2 LASP1 LBP LBR LCMT1 LCMT2 LDAH LEPR LGALS1 LGALS3 LGALSL LGI1 LHCGR LIG1 LIG4 LILRA2 LILRB2 LILRB5 LIMK2 LIN7C LMAN2L LMNB1 LMNB2 LMO3 LONP1 LOXL2 LPAR6 LRBA LRCH4 LRFN3 LRIG2 LRP10 LRP1B LRPAP1 LRRC32 LRRC40 LRRC41 LRRC59 LRRFIP1 LSAMP LSM4 LSM5 LSS LTBP3 LUC7L3 LUZP1 LYPLA1 LYRM2 LZTFL1 M6PR MAD2L1 MADCAM1 MAG MAGEL2 MAK16 MALL MAN1A1 MAN2B1 MAN2B2 MAN2C1 MAOB MAP1LC3B MAP2 MAP3K12 MAP3K4 MAP3K7CL MAP3K9 MAP4 MAPK10 MAPK3 MAPK6 MAPK8IP2 MAPKAPK2 MAPKAPK3 MAPRE3 MARCKSL1 MARCO MAST1 MAST2 MAU2 MAZ MBTD1 MBTPS1 MCAM MCC MCM2 MCM3 MCM4 MCM7 MCMBP MCPH1 MCUR1 MED1 MED24 MED28 MERTK MEST METTL16 METTL2B METTL8 METTL9 MEX3D MFAP5 MFN2 MFNG MGAT4B MICA MID1IP1 MID2 MIF MINDY1 MISP MKI67 MKLN1 MKNK1 MKNK2 MLEC MLPH MMP2 MMP24 MMP28 MMRN2 MMUT MNAT1 MOB1A MOB3B MOCS2 MOCS3 MPC2 MPDU1 MPG MPPE1 MPST MPV17 MREG MROH7 MRPL12 MRPL17 MRPL19 MRPL20 MRPL24 MRPL28 MRPL42 MRPL46 MRPL9 MRPS12 MRPS15 MRPS16 MRPS33 MRPS34 MRPS35 MRTFB MRTO4 MSH6 MSRB2 MT1X MT3 MTAP MTCH2 MTERF1 MTERF3 MTHFD1 MTHFD2 MTMR1 MTMR3 MTMR9 MTREX MTSS1 MTUS1 MUL1 MVD MYBBP1A MYBL1 MYBL2 MYCBP MYCBP2 MYH11 MYH7B MYH9 MYL12A MYL12B MYL5 MYL6B MYO16 MYO1D MYO5A MYO5C MYOM2 MYT1L NAALADL1 NACA NAE1 NAP1L1 NAP1L4 NAPA NARS1 NASP NAT10 NAV3 NBN NCOA4 NCR3 NCS1 NCSTN NDC1 NDUFA1 NDUFA9 NDUFAB1 NDUFB11 NDUFB3 NDUFB6 NDUFC1 NDUFS8 NDUFV1 NEB NEDD4L NEK3 NELFB NELFCD NEMF NEMP1 NENF NFAT5 NFE2L2 NFKBIA NGDN NHP2 NIBAN1 NIN NIPA2 NIPSNAP1 NIPSNAP2 NIPSNAP3B NIT1 NIT2 NKX3-1 NLGN4Y NLRP3 NMB NME4 NMI NMRK1 NNAT NNT NOC3L NOD1 NOD2 NOLC1 NONO NOP56 NOTCH2 NOTCH4 NPC2 NPM1 NPRL3 NPTN NPTX1 NPTX2 NR2F6 NRAS NRDC NRDE2 NRG2 NRIP1 NRIP3 NRP2 NRTN NRXN1 NRXN3 NSD2 NSG1 NT5C2 NTHL1 NUCKS1 NUDCD3 NUDT1 NUDT13 NUP107 NUP133 NUP205 NUP42 NUP43 NUP58 NUP62CL NUP85 NUP93 NUSAP1 NVL NXPH4 OARD1 OAZ2 OCEL1 OFD1 OGFOD2 OLA1 OLFML1 OMD OMG OPLAH ORC3 ORM1 ORMDL2 OS9 OSGEPL1 OSGIN1 OSR2 OXA1L OXLD1 OXSM OXSR1 P2RX7 P2RY1 P4HA2 PA2G4 PACC1 PAFAH1B3 PAFAH2 PAICS PAK4 PALS1 PAPOLA PARP2 PARP3 PAX3 PAX6 PBK PCBD1 PCBP4 PCCB PCDH7 PCDHA9 PCK2 PCLAF PCLO PCM1 PCMT1 PCNA PCNP PCNT PCNX4 PCOLCE PCYOX1 PCYOX1L PCYT1B PDCD1LG2 PDE5A PDE6B PDE6D PDE8B PDGFA PDIA3 PDK2 PDK3 PDLIM2 PDS5A PDXDC1 PDXK PDZRN4 PEBP1 PELI2 PEMT PER3 PEX10 PEX26 PEX3 PEX5L PFAS PFDN1 PFKFB3 PFKP PFN1 PGLS PGM1 PGM5 PGRMC1 PHB1 PHF20 PHGDH PHKB PI4K2A PI4KA PIAS4 PID1 PIGK PIGL PIGP PIGR PIK3C2B PIK3CA PIK3R1 PIK3R4 PILRB PIN1 PITPNA PITRM1 PITX2 PJA2 PKD1 PKD2 PKIG PKM PKP1 PKP4 PLA2G15 PLA2G4A PLA2G6 PLA2R1 PLAAT3 PLEK2 PLEKHG6 PLEKHH3 PLEKHM1 PLEKHO1 PLIN2 PLK1 PLP2 PLPBP PLPP2 PLS1 PLTP PLVAP PLXNA1 PLXNA2 PLXNB3 PMF1 PMPCB PNKP PNOC PNP PNPLA3 PNRC1 PODXL POLA2 POLD1 POLD2 POLD4 POLDIP3 POLE2 POLE3 POLG POLR1D POLR2B POLR2C POLR2D POLR2G POLR2I POLR2K POLR2L POLR3D POLR3F POMP PON2 POP4 POP5 POPDC2 POR POU3F2 POU3F3 POU6F1 PPAT PPFIA2 PPIC PPIE PPIH PPM1H PPP1CC PPP1R10 PPP1R12A PPP1R12B PPP1R13B PPP1R13L PPP1R14B PPP1R15A PPP1R37 PPP1R8 PPP1R9A PPP2R2A PPP2R2B PPP2R3A PPP2R3C PPP2R5A PPP2R5B PPP2R5C PPP2R5E PPP3R1 PPP4C PPP6R1 PQBP1 PRAF2 PRAMEF10 PRC1 PRCC PRCP PRDM2 PRDX1 PRDX3 PRDX4 PRDX6 PRELP PREP PRICKLE3 PRIM1 PRKAA2 PRKACA PRKAG1 PRKAR2A PRKCG PRKCQ PRKN PRLR PROS1 PROX1 PROZ PRPF18 PRPF39 PRPF4 PRPF8 PRPH2 PRPS1 PRPSAP2 PRR36 PRR7 PRRG2 PRSS23 PRUNE1 PRUNE2 PSIP1 PSMA3 PSMA7 PSMB2 PSMB3 PSMB4 PSMB5 PSMB8 PSMC2 PSMC3IP PSMC5 PSMC6 PSMD2 PSMD9 PSME1 PSME2 PSME3 PSMG1 PSMG2 PTBP1 PTCD1 PTDSS1 PTER PTGDR PTGS1 PTH1R PTK2 PTK2B PTMA PTPN1 PTPN12 PTPN2 PTPN22 PTPRF PTPRK PTPRN2 PTPRO PTRH2 PTTG1 PTX3 PUF60 PUM2 PUS1 PUS7 PVR PWP1 PXMP2 PYCR1 PYGM PYGO1 PYROXD1 QDPR R3HCC1 RAB11FIP5 RAB1B RAB36 RAB5A RAB5IF RAB7A RABAC1 RABGGTB RAC1 RACK1 RAD21 RAD54L RAD9A RAE1 RALB RALY RAMP2 RAN RAP1B RAPGEF3 RAPSN RASAL1 RBBP7 RBM10 RBM14 RBM23 RBM39 RBM4 RBM42 RBPMS RCHY1 RCN1 RDH11 RECQL4 REM1 RFC2 RFC3 RFC4 RFK RFNG RFX2 RGS9 RHBDF1 RHBDL1 RHEB RHOA RHOG RIBC2 RIF1 RIPK1 RIPK4 RLIG1 RMI1 RMND1 RNASE6 RNASEH2A RNF10 RNF111 RNF138 RNF19A RNF25 RNF4 RNF44 RNF6 RNH1 RNPS1 RO60 ROCK2 RPA1 RPA3 RPGRIP1L RPH3AL RPIA RPL13 RPL14 RPL15 RPL18 RPL19 RPL24 RPL26L1 RPL27 RPL28 RPL34 RPL36 RPL36AL RPL37 RPL37A RPL41 RPL6 RPL7A RPL8 RPLP0 RPN1 RPP30 RPS12 RPS15A RPS16 RPS19 RPS20 RPS24 RPS25 RPS27 RPS27A RPS3 RPS4X RPS4Y1 RPS6KA3 RPS7 RPSA RPUSD2 RRAGB RRP1 RRP1B RRP7A RSAD1 RSBN1 RSF1 RSRP1 RTF2 RTN2 RTRAF RUNDC3B RUNX2 RUSC2 RUVBL2 RXYLT1 RYR1 RYR3 S100A14 S100A2 S100A3 S100A4 S100A5 S100A6 S100A8 S100PBP S1PR4 S1PR5 SAC3D1 SACS SAMD4A SAMSN1 SART3 SBNO2 SBSPON SCAMP5 SCAND1 SCARB1 SCARF1 SCCPDH SCGB1D2 SCML2 SCN1A SCN2B SCN3A SCN4A SCNN1B SCNN1D SCYL3 SDHA SDHAF3 SDHB SEC11A SEC23B SEC24A SEC24C SEC61A1 SEC61A2 SEC61G SELENOT SEMA3F SERINC1 SERINC3 SERPINB1 SERPINB6 SETD1B SETDB1 SEZ6L SF1 SF3A3 SF3B1 SF3B3 SF3B4 SF3B5 SFPQ SFXN3 SGCA SGCE SGPP1 SH2B2 SH2D2A SH2D3A SH3BGRL SH3GLB1 SH3TC2 SHARPIN SHB SHCBP1 SHISAL1 SHLD2 SHMT1 SHOC2 SIAH1 SIAH2 SIGIRR SIGLEC1 SIGLEC7 SIGLEC9 SIKE1 SIPA1 SIRT3 SIRT5 SIRT7 SIVA1 SKIC8 SKP1 SLAMF8 SLC11A2 SLC15A3 SLC16A10 SLC16A4 SLC1A5 SLC20A1 SLC22A5 SLC24A2 SLC25A1 SLC25A10 SLC25A15 SLC25A38 SLC25A46 SLC25A5 SLC25A6 SLC26A4 SLC2A11 SLC30A1 SLC30A9 SLC33A1 SLC35A5 SLC35B1 SLC35D2 SLC35E2B SLC35E3 SLC38A1 SLC38A12 SLC38A2 SLC52A1 SLC52A2 SLC5A6 SLC67A2 SLC6A12 SLC6A9 SLC7A1 SLC7A4 SLC7A7 SLC7A8 SLC8A1 SLC9A2 SLC9A7 SLC9D1 SLCO1A2 SLCO2A1 SLCO2B1 SLCO3A1 SLIRP SLTM SMAD5 SMARCA4 SMARCE1 SMC2 SMC3 SMC4 SMO SMPD2 SNAI2 SNAP29 SNAPC1 SND1 SNF8 SNRNP25 SNRNP40 SNRNP70 SNRPA SNRPE SNRPF SNRPN SNTA1 SNW1 SNX1 SNX10 SNX11 SNX17 SNX5 SNX6 SNX7 SOBP SOD1 SORCS3 SORD SOS1 SOWAHC SOX18 SOX21 SOX3 SP1 SP140 SP140L SP3 SP4 SPAG7 SPAG9 SPATA20 SPC25 SPDL1 SPG21 SPI1 SPOCK3 SPON1 SPON2 SPR SPRED2 SPTAN1 SPTBN2 SPTLC2 SQLE SQSTM1 SRCAP SREK1 SRGAP3 SRM SRPRB SRPX2 SRSF1 SRSF6 SRSF7 SS18L1 SSBP1 SSPN SSX7 ST7 STAM2 STAMBP STEAP4 STEEP1 STK16 STK17A STK24 STK25 STMN1 STOML2 STON1 STT3A STUB1 STX12 STX1A STX6 STX7 STX8 STXBP1 STXBP5L STXBP6 STYK1 SUB1 SUCLG1 SUCLG2 SUCO SUGP1 SULT1A1 SUMO3 SUPT16H SUPT6H SUPT7L SUPV3L1 SUSD5 SUV39H1 SUZ12 SV2A SYMPK SYNC SYNGR1 SYNJ1 SYNRG SYPL1 SYT5 SZRD1 TAB2 TACO1 TAF10 TAF13 TAF1A TAF1C TAF2 TAF5 TAL1 TALDO1 TARS1 TAS2R16 TASOR TBC1D10B TBC1D17 TBC1D4 TBCA TBCB TBL1X TBL2 TBX19 TBX21 TBX5 TBX6 TCEA1 TCEA2 TCEAL4 TCF7L1 TCFL5 TCIM TCP1 TDP1 TDP2 TDRKH TECPR2 TECR TEF TELO2 TENM4 TENT4A TENT5A TERF2IP TERT TES TESK1 TET3 TEX10 TFAM TFAP2A TFDP1 TFPI TFPI2 TFPT TFR2 TGFB2 TGFBRAP1 THAP11 THAP3 THBS2 THG1L THOC2 THYN1 TIA1 TIAL1 TIMM17A TIMM44 TIMM8B TIMM9 TINF2 TLE1 TLR3 TM4SF1 TM4SF5 TM9SF2 TM9SF3 TMA16 TMCC2 TMCO1 TMED1 TMED10 TMED3 TMED5 TMEM100 TMEM106C TMEM115 TMEM131L TMEM134 TMEM14A TMEM158 TMEM164 TMEM177 TMEM184B TMEM231 TMEM35A TMEM40 TMEM53 TMEM97 TMEM9B TMOD1 TMOD2 TMSB10 TMX1 TMX2 TNFAIP2 TNFRSF10B TNFRSF17 TNFRSF21 TNFRSF9 TNNI3K TNS4 TOLLIP TOMM20 TOMM22 TOMM34 TOMM70 TOP2A TOP2B TOP3B TOR1AIP1 TP53 TP53BP1 TP73 TPD52L1 TPGS2 TPI1 TPM1 TPP1 TPRKB TPT1 TPX2 TRA2A TRA2B TRAK2 TRAPPC14 TRAPPC3 TRAPPC4 TREX2 TRIM26 TRIM27 TRIM28 TRIM29 TRIM31 TRIM32 TRIM46 TRIM68 TRIP13 TRMT112 TRMU TRO TROAP TRPC6 TRPM2 TSC1 TSC22D2 TSC22D4 TSHZ2 TSKU TSLIG2 TSNAX TSNAXIP1 TSPAN14 TSPAN15 TSPAN3 TSPAN31 TSPAN4 TSPAN6 TSPYL1 TSR3 TST TTC12 TTC13 TTC19 TTC3 TTC31 TTC4 TUBB TUBGCP5 TUFM TUFT1 TVP23B TWF2 TXLNA TXN TXNDC9 TXNRD1 TXNRD2 TYMP TYMS TYW1 U2AF2 UAP1 UBA6 UBAP2 UBAP2L UBE2C UBE2D4 UBE2I UBE2L6 UBE2S UBE3C UBE4A UBE4B UBFD1 UBIAD1 UBL4A UBXN1 UBXN2B UBXN6 UCN UEVLD UFM1 ULK1 UMPS UNC119 UNC50 UNG UQCC1 UQCR10 UQCRC1 UQCRH UROD UROS USF2 USP13 USP2 USP22 USP27X USP47 USP49 USP8 UTP18 UTP3 UTRN UXT VAPA VAPB VARS1 VAT1 VCL VCP VCPIP1 VDR VEGFA VEGFD VGLL3 VIPR2 VKORC1 VLDLR VPS11 VPS8 VPS9D1 VRK1 VTI1B VWA1 VWA5A VWA8 WAC WASHC4 WDR1 WDR18 WDR3 WDR44 WDR46 WDR73 WDR74 WDR76 WDR77 WDTC1 WFS1 WIPF1 WIPF2 WIPI2 WNT4 WNT6 WNT7A WRN WT1 WWTR1 XAB2 XBP1 XCL1 XPO1 XPOT XRCC5 XYLT2 YBX1 YIF1A YIPF1 YIPF2 YIPF3 YIPF4 YKT6 YPEL5 YRDC YTHDC1 YTHDF2 YWHAE YY1AP1 ZBBX ZBED2 ZBED4 ZBED5 ZBP1 ZBTB14 ZBTB22 ZBTB38 ZBTB7A ZC2HC1A ZC2HC1C ZC3H11A ZC3H12A ZC3H13 ZC3H15 ZDHHC17 ZDHHC24 ZDHHC4 ZDHHC6 ZEB2 ZER1 ZFP64 ZFPL1 ZFR ZFR2 ZKSCAN4 ZMYND11 ZNF10 ZNF112 ZNF117 ZNF124 ZNF132 ZNF146 ZNF180 ZNF22 ZNF222 ZNF224 ZNF232 ZNF234 ZNF250 ZNF273 ZNF32 ZNF324 ZNF331 ZNF33B ZNF34 ZNF35 ZNF385D ZNF395 ZNF408 ZNF415 ZNF426 ZNF430 ZNF440 ZNF442 ZNF500 ZNF518A ZNF557 ZNF571 ZNF609 ZNF638 ZNF669 ZNF696 ZNF75D ZNF783 ZNF84 ZNRD2 ZSCAN9 ZSWIM8 ZYX ZZZ3
